Paper: PMC9945212
Gene lists read by software from the paper's tables and supplementary files (Rummagene). Names were converted to human gene symbols, whatever the organism studied; row order is not kept.

Column: DataSheet_4.csv--Gene
Caption: of 645 unique genes that were correlated with one or more morphological features ( **Supplementary Table 4**)  The correlation between patients’ prognostically significant morphological features and their expressed genes  Click here for additional data file
Genes (647): ABCA5, ABHD17B, ABHD5, ABI3, ACAP1, ACKR4, ACP5, ACTR10, ADA2, ADAM28, ADAMDEC1, ADAP2, ADGRE1, ADGRE2, ADGRE3, ADGRG3, ADH1B, ADORA3, AGAP2, AIF1, AKR1B1, ALDH1A2, ALKAL2, ALOX5AP, ALPL, ANKFY1, ANP32D, AP5M1, APBB1IP, APOBEC3A, APOBEC3G, AQP9, ARHGAP15, ARHGAP20, ARHGAP25, ARHGAP30, ARHGAP9, ARHGEF6, ATL1, ATP6V0D2, ATP8B4, B3GALT9, BBS12, BCL2A1, BIN2, BPIFA1, BTG1, BTK, C11orf21, C16orf54, C18orf32, C19orf38, C1QA, C1QB, C1QC, C3AR1, C5AR1, C5AR2, CALHM6, CAMK1G, CASS4, CCAR2, CCDC141, CCL13, CCL2, CCL22, CCL3, CCL3L3, CCL4, CCL5, CCL7, CCL8, CCR1, CCR2, CCR3, CCR4, CCR5, CCR8, CD101, CD14, CD163, CD163L1, CD180, CD2, CD200R1, CD209, CD226, CD244, CD247, CD27, CD274, CD28, CD300A, CD300C, CD300LB, CD300LF, CD33, CD36, CD37, CD38, CD3D, CD3E, CD3G, CD4, CD48, CD53, CD6, CD69, CD7, CD74, CD79B, CD80, CD84, CD86, CD8A, CD96, CDC14A, CEACAM3, CEACAM4, CEBPE, CEP131, CEP295NL, CETP, CFDP1, CGRRF1, CHD4, CHMP1B, CHST11, CHST2, CHST7, CHTF8, CIITA, CITED2, CLC, CLEC10A, CLEC12A, CLEC1B, CLEC2B, CLEC3B, CLEC4A, CLEC4D, CLEC4E, CLEC6A, CLEC7A, CMA1, CMKLR1, CNIH1, COL23A1, CPA3, CPM, CPNE5, CR1, CRADD, CSF1R, CSF2RA, CSF2RB, CSF3R, CST7, CTAGE8, CTBS, CTSG, CTSL, CTSS, CTSW, CX3CR1, CXCL6, CXCL8, CXCR1, CXCR2, CXCR6, CYB561A3, CYBB, CYP4F22, CYSLTR1, CYSLTR2, CYTH4, CYTIP, CYTL1, DCN, DERL3, DNAAF2, DOCK10, DOCK2, DOCK8, DOK2, DOK3, DPEP2, DPEP3, DPYD, DSE, DUSP1, EBI3, EDIL3, EMILIN2, ENPP6, EOMES, ESR1, EVI2A, EVI2B, F13A1, FAM151B, FAM20A, FAM78A, FASLG, FCAR, FCER1A, FCER1G, FCGR2A, FCGR2B, FCGR3B, FCN1, FCRL5, FCRL6, FECH, FFAR2, FGD2, FGL2, FGR, FHL1, FLI1, FLT3, FMNL1, FMO3, FOLR2, FPR1, FPR2, FPR3, FYB1, GAB3, GABARAPL2, GAPT, GBP4, GBP5, GCNT4, GDPD3, GFI1, GFRA2, GGTA1, GIMAP5, GIMAP6, GIT2, GLT1D1, GMFB, GMFG, GNAI1, GNG10, GNG12, GNLY, GPNMB, GPR141, GPR171, GPR174, GPR18, GPR183, GPR25, GPR34, GPR65, GPR82, GPR84, GRAP2, GRIN3A, GSKIP, GZMA, GZMK, GZMM, HAVCR2, HBB, HCAR2, HCAR3, HCK, HCLS1, HCST, HDGFL1, HK3, HLA-DMB, HLA-DOA, HLA-DPA1, HLA-DPB1, HLA-DQA1, HLA-DQB1, HLA-DRA, HLA-DRB1, HMOX1, HPGDS, HPSE, HRH2, HS3ST3B1, HSD11B1, HSD17B12, HYAL1, ICAM1, ICAM3, ICOS, IDS, IFNAR2, IFNGR2, IGFBP7, IGSF21, IGSF5, IGSF6, IKZF1, IKZF3, IL10, IL10RA, IL10RB, IL12RB1, IL12RB2, IL16, IL18RAP, IL1B, IL21R, IL2RA, IL2RB, IL33R, IL4I1, IL7R, IRAK3, IRF1, IRF4, ITGA4, ITGAL, ITGAM, ITGAX, ITGB2, ITGB7, ITK, ITPRIPL2, JAML, JCHAIN, JKAMP, KCNA3, KCNJ15, KCNJ5, KCNK13, KIR2DL4, KLHDC2, KLHDC4, KLHDC7B, KLHL6, KLRC1, KMO, KYNU, LAIR1, LAPTM5, LAT2, LAX1, LCP1, LCP2, LEPROT, LGALS12, LILRA1, LILRA2, LILRA4, LILRA5, LILRA6, LILRB1, LILRB2, LILRB3, LILRB4, LILRB5, LIPA, LIPN, LOC102724594, LRRC25, LRRK2, LSP1, LST1, LY86, LY9, LY96, LYSET, MAF, MAFB, MAP4K1, MCF2, MED18, MEFV, MEI1, METTL25, MFAP3, MGAT1, MILR1, MMP12, MMP25, MMRN1, MNDA, MOB3B, MPEG1, MRC1, MRPS24, MS4A2, MS4A4A, MS4A6A, MS4A7, MSR1, MTHFS, MYO1F, MYO1G, MYO5A, MZB1, NACA, NAIP, NCF1, NCF2, NCF4, NCKAP1L, NCOA4, NCR1, NEURL1, NFAM1, NKG7, NLRC3, NLRC4, NLRP3, NLRP7, NPC1, NPC2, NUGGC, NUTM2F, NXPE3, OLIG1, OLIG2, OSM, OSTF1, P2RX7, P2RY10, P2RY13, P2RY6, P2RY8, PADI4, PALS1, PDCD1LG2, PDCD2L, PDE4B, PEAK3, PEX2, PFDN6, PHOSPHO1, PIGH, PIGN, PIK3CD, PIK3CG, PIK3R5, PIK3R6, PILRA, PIM2, PLA2G7, PLD4, PLEK, PLEKHB2, PLEKHO2, PLPP1, PLXNC1, PM20D1, PNOC, POU2AF1, PPIAL4A, PPM1A, PPP1R16B, PRDM1, PREX1, PRF1, PRKAR2B, PRKCB, PRKRIP1, PROK2, PRR33, PSAP, PSEN1, PTAFR, PTGER2, PTGER4, PTPN22, PTPN7, PTPRC, PXMP2, PYHIN1, RAB42, RAB44, RAP1B, RASAL3, RASGRP1, RASGRP4, RASSF2, RASSF5, RCSD1, RD3, RERG, RGL4, RGS1, RGS18, RGS2, RHOH, RIPOR2, RMC1, RNASE6, RP9, RPL11, RPL27A, RPS24, RSPO2, RTN1, S100A12, S100A13, S100A8, S100A9, S100B, S1PR4, SAFB2, SAMD13, SAMD9, SAMD9L, SAMHD1, SAMSN1, SASH3, SCARF1, SCIMP, SDS, SELL, SELPLG, SEM1, SFMBT2, SGK1, SH2D1A, SH2D1B, SIGLEC1, SIGLEC10, SIGLEC14, SIGLEC5, SIGLEC6, SIGLEC7, SIGLEC8, SIGLEC9, SIRAL1, SIRPB1, SIRPB2, SLA, SLA2, SLAMF1, SLAMF6, SLAMF7, SLAMF8, SLC15A3, SLC18A2, SLC1A3, SLC24A4, SLC30A4, SLC31A2, SLC35A5, SLC37A2, SLC39A9, SLC49A3, SLC66A3, SLC7A7, SLC9A9, SLC9C1, SLCO2B1, SLCO4C1, SLFN11, SMAD4, SNAP23, SNX6, SOCS3, SP140, SPI1, SPN, SPOCK2, SPPL2A, SRGN, ST8SIA4, STAB1, STARD8, STAT4, STK17B, STX11, SUCNR1, TAGAP, TASL, TAX1BP3, TBC1D10C, TCEAL7, TCF21, TENT5C, TFEC, TFPI2, THEMIS, THEMIS2, TIFAB, TIGIT, TIPE2, TLR1, TLR10, TLR2, TLR6, TLR7, TLR8, TM6SF1, TMEM139, TMEM140, TMEM156, TMEM165, TMEM238L, TMEM255A, TMEM273, TMEM52B, TMEM86A, TMEM9B, TMX1, TNFRSF17, TNFRSF8, TNFRSF9, TNFSF13B, TNFSF14, TNFSF8, TNIP3, TPSAB1, TRAF3IP3, TRAT1, TREM1, TRIQK, TRPV2, TSKU, TYMP, TYROBP, TYRP1, UBASH3A, UBE2A, UBE2E1, UBE2Q2, UGT2B15, VAV1, VNN2, VSIG4, VSIR, VSTM1, VTI1B, WAS, WDFY4, WDR7, WIPF1, XK, YIPF2, ZAP70, ZFP36L2, ZFP92, ZNF627, ZNF831
